Paper: PMC10121712 (part 6 of 38)
Source: Rummagene, which extracts columns of genes from supplementary tables. Genes are given as human symbols even where the study used another organism, and not in the table's order.

Column: 41467_2023_37437_MOESM35_ESM.xlsx-SupFig4-SupFig_4
Genes (1942): AADAT ABCA3 ABCA6 ABCB4 ABCC4 ABHD2 ABR ACAD9 ACADS ACAN ACIN1 ACMSD ACOT11 ACOX3 ACSBG2 ACSL1 ACSM5 ACSS1 ACTN1 ACTR2 ACYP2 ADA2 ADAM12 ADAM28 ADAM32 ADAMTS17 ADAMTS18 ADAMTS2 ADAMTS4 ADAMTSL3 ADARB1 ADCY10 ADCY5 ADCYAP1R1 ADGRA3 ADGRB3 ADGRE5 ADIPOR2 ADSS2 AFAP1L2 AFF1 AGAP2 AGO2 AGO4 AGPS AGTPBP1 AHCYL2 AHNAK AHNAK2 AIDA AK4 AKAP10 AKAP11 AKAP5 AKR7A3 ALCAM ALDH1A2 ALDH2 ALDH3A2 ALG10 ALG2 ALK ALPK1 ALS2CL AMH AMMECR1 ANAPC16 ANGPT1 ANK2 ANKFN1 ANKMY2 ANKRD12 ANKRD17 ANKRD36B ANKRD52 ANKRD6 ANKS1A ANLN ANO6 AOAH AP1AR AP1B1 AP1G2 AP1M1 AP3B2 AP3S1 AP5Z1 APBA1 APBB1 APEH APMAP APOC1 APOL1 APOLD1 AR ARAP1 ARAP2 ARAP3 ARF6 ARFGAP1 ARG2 ARGLU1 ARHGAP10 ARHGAP12 ARHGAP17 ARHGAP26 ARHGAP28 ARHGAP31 ARHGAP32 ARHGAP33 ARHGEF17 ARHGEF3 ARHGEF6 ARID1B ARID2 ARID3A ARID5A ARID5B ARL4A ARL5C ARL9 ARMC2 ARMC8 ARMC9 ARPC3 ARSA ARSD ARSG ASAH2B ASB4 ASB6 ASGR1 ASIC1 ASIC4 ASNS ASNSD1 ASTN2 ATF7IP ATG10 ATG101 ATG5 ATL2 ATM ATOH8 ATOSA ATP11C ATP5ME ATP6V0E2 ATP6V1C2 ATP6V1G2 ATRX ATXN1 ATXN3 AVIL AZIN2 B3GALT2 B3GAT1 BACE1 BAD BAG1 BAG2 BAHD1 BAIAP2 BAIAP3 BANF1 BANP BAP1 BAZ2B BBIP1 BBS10 BCAS1 BCAT2 BCL10 BCL2 BCL2L2-PABPN1 BCL6 BCLAF1 BCLAF3 BCOR BCR BDH2 BEND6 BEX1 BICD1 BIN2 BIRC3 BLID BMAL1 BMP1 BMPER BMPR2 BMS1 BNIP3L BORCS5 BPNT2 BRDT BRIP1 BROX BRPF3 BRSK1 BTG1 BTG2 BTN3A3 C10orf143 C12orf42 C13orf46 C16orf95 C19orf18 C1GALT1 C1QTNF4 C1orf105 C1orf21 C2orf69 C2orf72 C5 C5AR1 C6orf52 C8orf88 C9orf153 CAB39L CABCOCO1 CABYR CACNA1E CACNA1I CACNA2D1 CACNB3 CACNG3 CALB1 CALCOCO1 CALCOCO2 CALM2 CAMLG CANT1 CAPRIN2 CAPZB CARNMT1 CARNS1 CASK CASP7 CASP8 CASZ1 CBLN4 CBS CBX5 CCDC102B CCDC106 CCDC110 CCDC117 CCDC126 CCDC157 CCDC175 CCDC3 CCDC47 CCDC57 CCDC59 CCDC6 CCDC62 CCDC85A CCDC85B CCDC86 CCER2 CCNA2 CCNB3 CCNF CCNH CCNI2 CCP110 CCT3 CCT5 CCT8 CD151 CD2BP2 CD44 CD58 CD9 CD96 CDC42BPA CDC42EP2 CDC42EP4 CDC42SE1 CDCP1 CDH23 CDHR3 CDK10 CDK5RAP2 CDK6 CDK9 CDKL1 CDKN2B CDV3 CEBPD CEBPZ CEBPZOS CEL CELF3 CEND1 CENPH CENPN CEP112 CEP135 CEP170 CEP170B CEP70 CEP97 CERCAM CERS3 CERS6 CES2 CFAP100 CFAP221 CFAP410 CFAP43 CFAP46 CFAP96 CFLAR CGAS CHAF1A CHCHD5 CHD2 CHD3 CHD9 CHI3L1 CHIT1 CHKA CHORDC1 CHPF2 CHRD CHRM5 CHST1 CHST10 CHST11 CHST15 CHST2 CHST3 CHSY3 CHTF18 CIART CIB2 CIP2A CIRBP CISD2 CKAP4 CKB CKMT1B CLDN12 CLDN15 CLEC4A CLEC5A CLIC4 CLOCK CLP1 CLU CNBD2 CNOT2 CNOT4 CNPY1 CNTN6 CNTNAP3 CNTNAP4 COL11A2 COL21A1 COL25A1 COL27A1 COL4A2 COL5A2 COL6A1 COL9A1 COL9A2 COL9A3 COLQ COMMD1 COPA COQ4 CORIN CORO2A COX7A2L CPLANE1 CRAMP1 CRAT CRB1 CREB5 CREBRF CRKL CRTAC1 CRYM CRYZ CSF1 CSF2RA CSF3R CSNK1E CSNK2A2IP CSPP1 CTBP2 CTBS CTDSP2 CTIF CTNNA1 CTNNA2 CTNNAL1 CTNND1 CTR9 CTSH CTSO CUBN CUEDC1 CXCL13 CYFIP1 CYFIP2 CYP1B1 CYRIB DACT3 DBF4 DCAF11 DCHS2 DCLK2 DCT DCUN1D2 DCUN1D4 DDB1 DDO DDX27 DDX39A DDX3X DDX52 DDX55 DEDD2 DENND5A DEPTOR DET1 DGAT1 DGKD DGKH DHCR7 DHRS1 DHRS11 DHRS12 DHX34 DHX40 DIAPH3 DIP2B DIP2C DIPK1C DIRAS3 DLG2 DLL1 DMXL2 DNA2 DNAAF10 DNAH11 DNAH3 DNAH6 DNAH8 DNAI3 DNAJA1 DNAJB14 DNAJC2 DNAJC28 DNM1L DNTTIP2 DOC2A DOCK9 DOK6 DONSON DPH1 DPM1 DPYD DRAM1 DRC1 DRC4 DRD1 DRG2 DST DTNB DTWD2 DUSP4 DYM DYNC2H1 DYRK3 DYSF E2F4 E2F5 E2F6 EAF2 ECHDC1 ECSIT EDA EDC3 EDEM1 EEF1D EEPD1 EFCAB10 EFCAB5 EFNB3 EFR3A EFS EGF EGFR EGLN3 EHHADH EHMT2 EIF1AD EIF2S2 EIF3G EIF4EBP1 EIF4EBP2 EIF4G3 EIF5AL1 ELAPOR1 ELF1 ELFN2 ELK1 ELMO2 EMID1 EMP1 ENAH ENKD1 ENOPH1 ENOSF1 EPAS1 EPB41 EPB41L1 EPB41L2 EPB41L4A EPCAM EPDR1 EPHA2 EPHX1 EPHX4 EPN2 EPOR EPS8 ERBIN ESF1 ESR1 ESRRA ESRRB ESRRG ESS2 ETNK1 ETS1 EVI2A EXOC6B EXOC8 EXT1 EYA2 EYA3 EYA4 F11R FAAP100 FADD FAF1 FAIM2 FAM107A FAM107B FAM13A FAM161B FAM184B FAM199X FAM20C FAM217A FAM227A FAM24B FAM32A FAM3A FAM76A FAM78B FANCC FANCE FANCF FANCG FAP FARP1 FBLN2 FBXL16 FBXL7 FBXL8 FBXO10 FBXO30 FBXO32 FBXO5 FBXW11 FBXW7 FCSK FEM1C FER FER1L5 FERMT3 FFAR4 FGF13 FGF17 FGFR1 FGFR2 FGFR3 FGR FHDC1 FHIP1B FIGN FILIP1 FILIP1L FIRRM FKBP5 FKBP7 FLNA FLT1 FLYWCH2 FMNL2 FMO5 FNBP1 FNBP1L FNBP4 FNDC10 FNDC3B FOS FOXJ2 FOXN2 FOXO1 FOXP1 FREM1 FRMD3 FRMD4A FRMD5 FRRS1L FSD1 FSTL4 FSTL5 FTCD FUS FXR1 FXR2 FXYD7 G6PC3 GABBR2 GABRA5 GABRG1 GAL3ST2 GAL3ST4 GALNT10 GAMT GAN GAR1 GARIN1A GARNL3 GART GAS2 GASK1B GBP2 GCHFR GCNA GDPD5 GEMIN8 GFAP GFOD1 GFUS GGCT GGT1 GINS1 GIPR GJB6 GLE1 GLIS1 GLUD1 GLUD2 GMFB GMNN GNA11 GNB1L GNG12 GNG3 GNG5 GNG7 GNL3L GNPDA2 GNRH1 GOLGA3 GOLGA8B GOLIM4 GOLM2 GOT1 GP6 GPATCH11 GPATCH2 GPATCH8 GPN1 GPN3 GPR108 GPR12 GPR132 GPR153 GPR158 GPR173 GPR34 GPR39 GPR62 GPS1 GRB10 GREM2 GRIA2 GRIK4 GRIN2A GRIP1 GRIP2 GRK3 GRWD1 GSS GSTCD GTF2E1 GTF2I GTF2IRD2 GTF2IRD2B GTF3C1 GTF3C2 GTPBP8 GUCA1B GYS2 H1-4 H2AC6 H2BC5 H4C3 HACD2 HACE1 HAUS5 HAVCR2 HBEGF HCN3 HDGFL2 HDHD3 HDX HEATR5B HECTD3 HELZ2 HEMK2 HEPACAM HERC4 HERC5 HESX1 HHAT HHIP HIBCH HIGD1C HMG20B HMGA1 HMGB3 HMOX2 HNRNPDL HNRNPF HNRNPH3 HNRNPL HNRNPM HP1BP3 HPCAL1 HPCAL4 HR HS3ST5 HSD17B1 HSD17B11 HSD17B12 HSP90AA1 HSPB8 HSPH1 HTR3B HTR3E HYOU1 ICE1 ID3 IDNK IER5L IFIH1 IFIT5 IFITM10 IFITM3 IFT22 IFT27 IFT54 IGF1 IGSF21 IKZF2 IL10RB IL17RB IL27RA IMPG2 ING5 INO80D INPP5J INSR INTS10 INTS6 INTS7 IPCEF1 IQCM IQCN IQUB IRAG1 IRAK1BP1 IRAK2 IRF7 IRS1 IRS2 ITFG1 ITGA10 ITGB1 ITGB8 ITIH4 ITPKB ITPR2 ITPRID2 ITPRIP JAKMIP2 JAM2 KANSL1L KARS1 KATNAL1 KATNB1 KCNE1 KCNE4 KCNH5 KCNH6 KCNIP3 KCNK9 KCNN3 KCNQ3 KCNQ5 KCTD6 KDM5D KDM6A KIAA0232 KIAA0513 KIAA1586 KIAA1958 KIDINS220 KIF13A KIF26B KIF3B KLF13 KLF15 KLHDC10 KLHL13 KLHL14 KLHL17 KLHL21 KLHL23 KLHL24 KLHL42 KLHL7 KLKB1 KLRD1 KMT2E KMT5B KTN1 L2HGDH LACTB2 LANCL2 LARP4 LASP1 LATS2 LAYN LDB1 LDB3 LDLRAD3 LDLRAP1 LEKR1 LEMD3 LEO1 LETMD1 LFNG LGI4 LGR5 LHFPL6 LIFR LIMA1 LLPH LMLN LMO7 LMTK1 LOC102724023 LONRF3 LPAR1 LPGAT1 LPL LRAT LRIG1 LRMDA LRP2 LRP2BP LRRC1 LRRC17 LRRC37A3 LRRC39 LRRC7 LRRC71 LRRC75B LRRCC1 LRRN1 LSMEM1 LTC4S LUC7L2 LUZP2 LVRN LYAR LYLDT1 LYPD5 LYPLA1 LYRM2 MACROD1 MAEL MAFB MAFF MAGI1 MAGT1 MAMDC4 MAML2 MAMLD1 MAN1A2 MAN1B1 MANEAL MAP1LC3B2 MAP1S MAP2 MAP2K1 MAP2K4 MAP3K10 MAP3K20 MAP4K5 MAP7 MAPK10 MAPK13 MAPK14 MAPK9 MAPRE2 MARK2 MARVELD1 MAT2A MBNL1 MBP MCC MCM7 MCTP1 MDGA1 MDM2 MED17 MED20 MEGF11 MEI1 MERTK METTL15 METTL18 METTL4 MFAP3L MFN2 MFSD2A MGAT5 MID1IP1 MID2 MIER3 MINDY1 MIPOL1 MISFA MITD1 MKRN3 MKS1 MLH1 MLIP MMGT1 MMP24 MNT MOB2 MOBP MORN2 MORN3 MPDZ MPND MPP3 MPPED2 MPV17L2 MRFAP1L1 MRO MRPL32 MRPL55 MRPL57 MRPS16 MRPS2 MRPS31 MRPS5 MRPS6 MS4A5 MSANTD2 MSANTD3 MSANTD3-TMEFF1 MSH4 MSH6 MSI2 MSN MSTO1 MT-CO1 MT-ND2 MT1M MTA2 MTCH2 MTFR1 MTMR7 MTSS1 MXD3 MXI1 MXRA7 MYH13 MYH15 MYH7B MYL11 MYL12A MYL5 MYL9 MYO15B MYO19 MYO1E MYO5C MYOF MYOM1 MYRF MYRFL N4BP1 N4BP2L1 N4BP2L2 NAA50 NAALADL2 NACC2 NANOG NASP NBDY NCAM1 NCAM2 NCDN NCKAP1L NCKIPSD NCOA5 NCOA7 NDFIP2 NDNF NDRG4 NDST3 NDUFAF6 NDUFB2 NDUFB3 NDUFS3 NDUFS5 NECAB1 NECAB2 NEGR1 NEK10 NEK7 NENF NETO1 NETO2 NEURL1 NFASC NFATC1 NFIL3 NFKBIA NFYA NHLRC3 NHS NIBAN1 NIBAN2 NIPBL NLGN3 NLGN4Y NLK NLRC5 NME5 NOC2L NOL11 NOL7 NOLC1 NOMO2 NOP10 NOP14 NOP16 NOP56 NPAS2 NPC1 NPEPL1 NPIPB5 NPNT NPPC NPRL2 NPTX2 NPY1R NR1D1 NR1H2 NR1H3 NR4A1 NRAS NREP NRIP3 NRN1 NRP1 NRSN1 NRXN3 NTM NTMT1 NTN1 NTNG2 NUDT14 NUDT3 NUDT4 NUFIP2 NUP42 NUS1 NXF1 NXN OARD1 OAS3 OBSCN OGDHL OGFRL1 OGT OLIG1 OLIG2 OLR1 OR7C1 ORAI2 OSBPL1A OSBPL6 OSGEP OTUB1 OVGP1 OXSR1 P2RX6 P2RX7 P3H2 P3H3 P4HA2 PAAF1 PABPN1 PACC1 PACRGL PAN3 PAQR4 PAQR6 PARD3 PARN PARVG PASK PBLD PCBP4 PCDHB14 PCDHB2 PCDHGA1 PCDHGA11 PCED1A PCGF5 PCNT PCNX1 PCNX2 PCNX3 PCSK4 PCSK7 PCYOX1L PCYT1B PDCD10 PDCD2L PDCD6IP PDCD7 PDE10A PDE12 PDE1C PDE2A PDE4B PDE4DIP PDE7B PDE8A PDGFA PDIA4 PDLIM4 PDLIM5 PDPR PDRG1 PDS5A PDS5B PDXK PEBP4 PELI1 PELI2 PELP1 PER3 PEX13 PFDN1 PFKP PGBD2 PHACTR1 PHF1 PHF13 PHF19 PHF21A PHF21B PHYHD1 PI15 PI4K2A PI4K2B PICALM PIGU PIGW PIGZ PIK3AP1 PIK3CA PILRA PIM1 PIP5K1C PIPOX PIWIL2 PKD2 PKDCC PKHD1 PKIB PKNOX1 PKNOX2 PLA2G15 PLA2G4A PLAGL1 PLCB2 PLCE1 PLCG2 PLEKHF1 PLEKHF2 PLEKHG3 PLEKHH1 PLEKHH2 PLEKHH3 PLIN2 PLIN3 PLIN5 PLOD1 PLOD2 PLOD3 PLP2 PLPP4 PLSCR2 PLXNA1 PLXNA3 PLXNB1 PMEPA1 PMPCB PNISR PNMA3 PNMA6A PNN PNPLA7 PNPO PNRC1 PNRC2 POGZ POLG POLR2D POLR2F POPDC2 POPDC3 POSTN POU2F1 PPA2 PPEF1 PPFIA2 PPFIBP1 PPFIBP2 PPIE PPIH PPIP5K1 PPM1B PPP1R12A PPP1R14C PPP1R15B PPP1R1B PPP2R2A PPP2R2B PPP2R2C PPP2R3B PPP2R3C PPP4R2 PRB2 PRCP PRELID2 PRIMA1 PRKAG1 PRKAR2B PRKCE PRKCQ PRKG1 PRKRIP1 PRKX PROX1 PRP4K PRPF39 PRPF40A PRPF8 PRR22 PRRC2C PRRG1 PRRX1 PRUNE2 PSD2 PSEN1 PSG9 PSMC5 PSMD13 PSME1 PTDSS1 PTK7 PTOV1 PTP4A2 PTPN12 PTPN13 PTPRD PTPRG PTS PURB PVR PWWP2A PWWP2B PXK PYY QKI QRICH2 QSOX2 QTRT1 RAB11FIP3 RAB23 RAB27A RAB30 RAB3GAP1 RAB3IP RAB7B RAB9A RABEPK RABGEF1 RABL6 RAC1 RAD52 RALGAPA2 RALGAPB RALGPS2 RAMP1 RANBP2 RANBP3 RANBP3L RANBP6 RAP1GAP RAPGEF4 RASEF RASGEF1A RASGEF1B RASGRP3 RASSF5 RASSF8 RBAK-RBAKDN RBBP9 RBIS RBM18 RBM25 RBM3 RBM4 RBM48 RBM6 RBMX2 RBPJ RBPMS RCC1 REL RELA RELN RENBP REXO4 RFC4 RFESD RFX2 RFX3 RFX8 RGCC RGL3 RGN RHBDF2 RHOB RHOBTB3 RHOF RHPN1 RIN1 RLF RNF112 RNF115 RNF123 RNF128 RNF144A RNF207 RNF217 RNPEP ROGDI ROMO1 RPGR RPH3A RPL3 RPL31 RPL37A RPL39 RPS15A RPS18 RPS27 RPS5 RPS6KA5 RPS6KB2 RPS6KC1 RPUSD4 RRH RRP7A RRP9 RSBN1L RSPH3 RSPO4 RSRC2 RTCA RTN1 RUNDC3A RWDD2B RXRA RXYLT1 RYBP RYR3 S100A10 SAFB2 SAMD10 SAMD4A SAP30 SAPCD2 SARM1 SASS6 SAT1 SAXO1 SBDS SBK1 SCAI SCAP SCAPER SCARB2 SCARF1 SCART1 SCD5 SCFD2 SCN9A SCNN1D SEC22B SEC24C SEC63 SELENOP SEM1 SEMA3A SEMA3F SEMA4B SEMA6A SERINC5 SERP2 SERPINF2 SERPINI1 SETD9 SF3B2 SFPQ SFT2D2 SFT2D3 SGK2 SGK3 SGO1 SH2B2 SH2D6 SH3D19 SH3GLB1 SH3GLB2 SH3PXD2B SH3RF3 SHANK2 SHISA6 SHKBP1 SHLD1 SHMT2 SHPRH SHQ1 SHROOM4 SIDT1 SIK3 SIRAL2 SIRT4 SIRT7 SIX4 SKIC2 SKIC3 SKIL SLA SLAIN1 SLC10A1 SLC10A6 SLC12A6 SLC16A2 SLC16A4 SLC16A6 SLC22A23 SLC25A11 SLC25A18 SLC25A24 SLC25A29 SLC25A32 SLC25A36 SLC25A37 SLC25A46 SLC26A3 SLC26A9 SLC27A6 SLC2A4RG SLC2A5 SLC30A10 SLC35D1 SLC35F3 SLC36A4 SLC38A1 SLC38A2 SLC38A9 SLC41A1 SLC41A2 SLC47A1 SLC47A2 SLC4A8 SLC6A16 SLC71A1 SLC71A2 SLC7A2 SLC9A5 SLC9A9 SLC9B1 SLCO1C1 SLCO3A1 SLFN11 SLIT1 SLITRK3 SLITRK5 SMAD1 SMARCAD1 SMC5 SMCO4 SMG1 SMG5 SMIM10L2A SMIM10L2B SMIM35 SMN1 SMTN SMYD2 SNORC SNRNP200 SNRNP27 SNRPC SNX22 SNX25 SNX29 SNX31 SNX4 SOBP SOCS2 SOCS4 SORT1 SOS1 SOX13 SOX6 SOX9 SP140 SPACA6 SPAG1 SPAG17 SPART SPATA6 SPATS2L SPDYA SPDYE1 SPDYE2 SPECC1L SPEF1 SPEN SPG7 SPINDOC SPMIP2 SPOCK1 SPON2 SPOP SPR SPRY4 SPRYD4 SPSB2 SPTBN2 SPTBN5 SQSTM1 SRCIN1 SRP19 SRPX SRRT SS18L2 SSBP2 SSH2 ST3GAL5 ST6GAL1 ST6GAL2 STARD13 STARD3NL STK17A STK31 STK32A STK40 STMN1 STRN3 STX1A STX2 SULT1A1 SULT1A2 SV2B SVOP SYNE1 SYNE3 SYNGAP1 SYNM SYNPO2 SYT14 SYTL4 TACC1 TAF1 TAF1C TAF5 TAFA1 TANC1 TAP1 TARBP1 TARS1 TARS3 TAX1BP3 TBC1D5 TBC1D8B TBL1XR1 TCAF2 TCAIM TCEA3 TCEAL1 TCEANC TCF4 TCN2 TCP1 TDRD3 TDRD6 TECPR1 TEDC1 TEFM TEKT1 TEN1 TERF2IP TES TET3 TEX14 TEX22 TEX9 TFAP2E TFEB TGFBI TGFBR3 TGM1 THAP6 THAP9 THNSL1 TIAM2 TIE1 TIGD4 TIMM23B TIMP1 TIPE1 TIPE3 TIRAP TJP1 TLE4 TLK1 TLN1 TLNRD1 TMED5 TMEFF2 TMEM106A TMEM106C TMEM117 TMEM125 TMEM128 TMEM167B TMEM171 TMEM179 TMEM181 TMEM191C TMEM200A TMEM214 TMEM232 TMEM25 TMEM259 TMEM38B TMEM45A TMEM60 TMEM74B TMEM81 TMPO TMPRSS12 TMPRSS9 TMSB4Y TMT1A TMTC1 TMX1 TMX4 TNFRSF12A TNFRSF13C TNFRSF21 TNFRSF25 TNS1 TOGARAM2 TOM1 TOP1 TOP6BL TOPORS TOX TP53I11 TP53TG5 TP63 TPD52L1 TPD52L2 TPH1 TPP1 TPR TPRG1 TRA2B TRAM2 TRAPPC13 TRIM11 TRIM2 TRIM33 TRIM52 TRIM65 TRIM66 TRIM9 TRIP11 TRIP4 TRMT10B TRMT61A TRMT9B TRNP1 TRO TRPC4 TRPM7 TRUB1 TRUB2 TSHZ3 TSLIG1 TSPAN14 TSPAN4 TSPAN5 TSPYL2 TTC1 TTC12 TTC23L TTC3 TTC31 TTC34 TTLL3 TTLL9 TTPA TTYH3 TUBB2B TXLNB TXN TXNDC15 TYW1 UBA7 UBAP1L UBB UBE2D3 UBE2E1 UBLCP1 UGDH UMAD1 UNC13B UNC13C UNC5A UNC5C UNC5D UNC79 UPP2 USO1 USP11 USP15 USP2 USP21 USP22 USP3 USP35 USP38 USP47 USP48 USP50 USP9Y USPL1 UTP23 UTRN UVRAG UVSSA VAC14 VASH1 VASN VAX2 VEGFB VGF VIM VKORC1L1 VPS13A VPS13B VPS13C VPS18 VPS26B VPS35 VPS37D VPS52 VSIG10L VSIR VSNL1 VWA3A VWA3B VWA5B2 WAC WBP2NL WDFY2 WDFY3 WDR1 WDR36 WDR46 WDR54 WDR5B WDR90 WDR93 WIF1 WIPF3 WNT2 WNT5A WNT7A WRAP53 WSB1 WSCD1 WWP1 XAB2 XIAP XKRX XPO1 XPO6 XPO7 XPOT XRN1 XYLT1 YAP1 YIF1A YIPF5 YIPF7 YLPM1 YWHAG ZBTB1 ZBTB2 ZBTB21 ZBTB40 ZBTB45 ZC3H12B ZCCHC18 ZDHHC11 ZDHHC11B ZDHHC19 ZDHHC20 ZDHHC5 ZDHHC9 ZEB2 ZFAND5 ZFC3H1 ZFHX2 ZFP14 ZFP3 ZFR ZFR2 ZFY ZFYVE16 ZHX2 ZIK1 ZKSCAN3 ZMAT1 ZMYND15 ZNF134 ZNF136 ZNF181 ZNF20 ZNF202 ZNF205 ZNF212 ZNF221 ZNF226 ZNF282 ZNF311 ZNF320 ZNF34 ZNF365 ZNF366 ZNF382 ZNF396 ZNF449 ZNF462 ZNF471 ZNF48 ZNF513 ZNF516 ZNF518B ZNF530 ZNF536 ZNF543 ZNF554 ZNF598 ZNF609 ZNF614 ZNF629 ZNF639 ZNF649 ZNF652 ZNF654 ZNF658 ZNF675 ZNF691 ZNF707 ZNF763 ZNF768 ZNF77 ZNF804A ZNF829 ZNF830 ZNF845 ZNF90 ZNG1E ZNRF2 ZPLD1 ZRANB3 ZSCAN1 ZYX

Column: 41467_2023_37437_MOESM17_ESM.csv--Unnamed_11
Caption: of shared dysregulated genes across cell types (Supplementary Fig. 5 and Supplementary Datasets 13, **14**)  Supplementary Dataset 14
Genes (5): ICA1 SIPA1L1 SPR TFCP2 ZNF609

Column: 41467_2023_37437_MOESM17_ESM.csv--Unnamed_29
Caption: of shared dysregulated genes across cell types (Supplementary Fig. 5 and Supplementary Datasets 13, **14**)  Supplementary Dataset 14
Genes (9): AGO4 ASXL1 ATXN3 CBR3 ITPA OSGEP RBM4 SECISBP2 TADA2A

Column: 41467_2023_37437_MOESM17_ESM.csv--Unnamed_95
Caption: of shared dysregulated genes across cell types (Supplementary Fig. 5 and Supplementary Datasets 13, **14**)  Supplementary Dataset 14
Genes (12): AMDHD2 CYFIP1 GEN1 JARID2 KYAT3 LGALS9 NIPSNAP2 NVL PEA15 RPS5 SCIMP SHLD2

Column: 41467_2023_37437_MOESM30_ESM.csv--Gene
Caption: and the modules were run through gene enrichment analysis using enrichR (Supplementary Datasets 12, **27**)  Supplementary Dataset 27
Genes (26): CAPS CFAP92 DNAJB1 DTWD2 DUSP10 EPX FAAP100 FAF1 FCHSD1 HMGA2 HSPA4L HSPE1 ITGA10 KCNE2 KCNJ14 KCNJ2 LIN7A LUZP1 NCDN NDNF P4HA2 PRIM2 PRPS1 RAVER2 SPINT2 TMEM163

Column: 41467_2023_37437_MOESM11_ESM.xlsx-Astrocytes_0_2-Unnamed_0
Caption: compared to all other cell states in the same cell type (Supplementary Datasets 7, **8**)  Supplementary Dataset 8
Genes (1534): A2ML1 AADAT AARS1 ABCA1 ABCA8 ABCB9 ABCC1 ABCC3 ABCC4 ABCC5 ABCE1 ABCG1 ABHD14B ABHD17B ABHD2 ABHD8 ABI3BP ABL2 ABLIM1 ACACB ACBD6 ACCS ACER2 ACP2 ACSL1 ACSL6 ACSM6 ACSS1 ACTG1 ACTN2 ACTRT3 ADA2 ADAM23 ADAM9 ADAMTS1 ADAMTS12 ADAMTS17 ADAMTS3 ADAMTS9 ADAMTSL3 ADCY5 ADCY7 ADD3 ADGRB1 ADGRB3 ADGRE5 ADORA2B AEBP1 AFAP1L2 AGBL1 AGFG1 AGPAT4 AHCYL2 AHSA1 AIFM1 AKAP1 AKAP13 AKAP6 AKIRIN2 ALDH1L1 ALDH1L2 ALG9 ALK ALKBH5 ALMS1 ALPK1 ALPK3 ALPL ALS2CL AMER2 AMIGO1 AMN1 AMOTL2 AMY2B ANGEL1 ANGPT1 ANK2 ANKDD1A ANKDD1B ANKRD13C ANKRD28 ANKRD37 ANKRD42 ANKRD6 ANKS1A ANOS1 ANTXR1 ANTXR2 ANXA1 ANXA2 AP1S2 AP2A2 AP3S1 AP5B1 APBA2 APC APH1A APLNR APP APTX AQP1 AQP4 AR ARHGAP10 ARHGAP18 ARHGAP21 ARHGAP24 ARHGAP29 ARHGAP42 ARHGAP6 ARHGEF12 ARHGEF3 ARHGEF37 ARHGEF7 ARID4B ARL15 ARL16 ARL6IP4 ARL9 ARMC3 ARMH4 ARRB1 ARRDC1 ARRDC3 ARRDC4 ARSD ARSJ ASCC1 ASNS ASRGL1 ASXL3 ATAD3C ATAT1 ATF3 ATP13A3 ATP13A4 ATP1A2 ATP1B2 ATP2B2 ATP2C1 ATP5F1E ATP6V1C1 ATP9A ATPSCKMT ATRIP ATXN1 ATXN3 AZIN1 B3GALT4 B3GALT5 B3GAT2 B3GNT5 B9D1 BACE2 BAG2 BAG3 BAIAP2 BAIAP3 BAMBI BANF1 BBS2 BBX BCAR1 BCAS1 BCAS2 BCAS3 BCO2 BEST3 BICD1 BICDL1 BID BIN3 BIRC2 BIRC3 BLM BLTP3A BLZF1 BMI1 BNC2 BORCS8-MEF2B BPNT1 BRINP3 BTBD17 BTG3 BTN3A3 BUD31 C12orf42 C12orf75 C16orf86 C16orf89 C17orf67 C17orf75 C19orf53 C1orf146 C21orf91 C2orf72 C2orf92 C3 C4orf36 C5AR1 C5orf34 C6orf136 C8orf34 C9orf153 CA13 CAB39 CABLES1 CACNB2 CACYBP CADM1 CADM3 CADM4 CADPS CALCRL CALD1 CALN1 CAMK1 CAMK1D CAMK2D CAMK2G CAMK4 CAP2 CAPN10 CAPRIN1 CAPZB CARMIL1 CARS1 CASK CASS4 CASTOR1 CBFB CBLB CC2D2B CCDC117 CCDC167 CCDC175 CCDC192 CCDC194 CCDC24 CCDC28B CCDC59 CCDC6 CCDC81 CCDC85A CCN1 CCN2 CCN5 CCNP CCT3 CCT5 CCT6A CD109 CD2AP CD44 CD47 CD55 CD81 CDC42EP1 CDH19 CDH20 CDH6 CDK5RAP2 CDK6 CDK7 CDKN1A CEBPG CECR2 CEMIP2 CEND1 CEP126 CEP170 CEP19 CERS6 CFAP161 CFAP251 CFAP263 CFAP47 CFAP54 CFAP61 CFAP70 CGAS CGGBP1 CHAC1 CHADL CHAMP1 CHGB CHI3L1 CHMP2A CHORDC1 CHRNA5 CHST11 CHST14 CHST15 CHST2 CHST9 CIT CKB CKS2 CLDN15 CLIC2 CLIC4 CLK1 CLMN CLYBL CNBP CNKSR1 CNKSR3 CNN3 CNOT2 CNTN3 CNTN6 CNTNAP3B COBLL1 COG5 COL21A1 COL23A1 COL24A1 COL25A1 COL4A5 COL8A1 COPA COX6C CP CPAMD8 CPEB1 CPLANE2 CPLX3 CPNE8 CPOX CPT1A CPT2 CRACDL CREB5 CRISPLD1 CRYAB CRYL1 CRYZ CSGALNACT1 CSMD3 CSNK1A1 CSNK1G1 CSRP2 CSTF3 CTBP2 CTDSP1 CTNNA2 CTTN CUL3 CWF19L2 CXCL14 CXCL2 CYB5B CYB5D2 CYP21A2 CYP2J2 CYP39A1 CYP3A43 CYP4F3 D2HGDH DCAF5 DCAF8 DCDC1 DCLK1 DCLK2 DCUN1D4 DDIT4 DDR2 DDX3Y DEAF1 DEDD2 DENND4A DGAT2L6 DGKD DGKG DGKZ DHFR2 DHRS11 DHRS13 DHTKD1 DIO2 DIPK2B DISC1 DIXDC1 DLC1 DLG1 DLL1 DNAH9 DNAI1 DNAJA1 DNAJA4 DNAJB1 DNAJB6 DNAJC17 DNAJC7 DNASE1L1 DNMBP DNTTIP2 DOC2A DOCK11 DOCK4 DOCK5 DPM1 DPP8 DPYD DPYSL3 DSCAML1 DSEL DTX1 DYM DYNC2I1 DYNLL1 DYNLRB2 E2F5 EARS2 ECM2 EEF1A1 EEF2K EEIG1 EFCAB7 EFL1 EGF EGFR EHHADH EIF2AK2 EIF2S2 EIF4EBP1 EIF5 ELAPOR2 ELK4 ELL2 ELMO1 ENAH ENGASE ENPP3 ENTPD1 ENTPD5 ENTREP2 EPB41L3 EPHA5 EPHX4 EPOR EPRS1 ERBB4 ERG28 ERICH6 ERLIN2 ESD ETFA ETNK2 EVA1C EVC2 EWSR1 EXD3 EXOC5 EXTL1 EYS F11 F3 F8 FABP5 FAM117B FAM135A FAM13A FAM13C FAM149B1 FAM204A FAM227A FAM241A FAM76A FAM91A1 FANCD2 FANCL FANCM FANK1 FAR1 FAS FBXO11 FBXO16 FBXO21 FBXO4 FCHSD2 FERMT3 FEZ1 FGF22 FGF9 FGFR2 FGFR3 FHL3 FJX1 FKBP4 FKRP FLNA FLNB FLNC FLVCR2 FMNL3 FMO5 FOLH1 FOS FOSL2 FOXP1 FRMD4A FRMD5 FRMD6 FRS3 FRY FSIP1 FTCD FTH1 FUBP1 FUCA1 FXR1 FXYD3 FZD3 FZD9 GAB1 GAB2 GABRG1 GADD45A GADD45G GADD45GIP1 GAL3ST1 GAL3ST2 GALNT13 GALNT15 GALNT3 GALNT7 GALNT8 GAN GATM GBP1 GBP2 GCLM GFM2 GFPT2 GINS3 GJA1 GJC2 GKAP1 GLCCI1 GLIS3 GLUD1 GLUL GM2A GMNC GNA14 GNAS GNB1L GNE GNG12 GNG4 GNG7 GOLGA6L9 GOLGA7 GOLGB1 GORAB GPBP1 GPC5 GPC6 GPHRA GPHRB GPM6A GPN1 GPNMB GPR107 GPR135 GPR155 GPR158 GPR37L1 GPRIN3 GRAMD1C GRAPL GRB10 GREM1 GRIA1 GRID1 GRID2 GRID2IP GRIN2D GRIP1 GRK3 GRK5 GRM1 GRM3 GRSF1 GSTM2 GTF2IRD2B GTF3C3 GUCY1A1 GUSB GXYLT2 GYG2 H2BC18 H3-3B H4C5 HACD2 HBS1L HCN1 HEATR1 HEATR5B HEPACAM HERC4 HES5 HESX1 HIBCH HIC1 HIF1A HIF3A HIKESHI HIP1R HIPK2 HMCES HMGB1 HMGCL HMGN3 HMOX1 HMOX2 HNMT HNRNPA2B1 HNRNPU HP1BP3 HPCAL1 HPS3 HPSE2 HRK HS3ST3A1 HS6ST3 HSBP1 HSD17B6 HSP90AA1 HSP90AB1 HSP90B1 HSPA1A HSPA1B HSPA1L HSPA4 HSPA4L HSPA6 HSPA8 HSPA9 HSPB1 HSPB8 HSPBP1 HSPD1 HSPE1-MOB4 HSPH1 HTATIP2 HTRA1 HYAL1 HYDIN IARS1 ID3 IDS IER5 IER5L IFI16 IFITM3 IFRD1 IGFBP5 IGSF1 IGSF9B IL17RC IL20RA IMPA2 INF2 INHA INPP4A INPP4B INPP5B INSIG1 INSYN2B INTS6 IP6K2 IQCM IRAG1 ISYNA1 ITGA1 ITGA10 ITGA2 ITGA5 ITGA6 ITGB1BP1 ITGB8 ITGBL1 ITM2C ITPRID2 ITSN1 JAK1 JAM3 JARID2 JDP2 JHY JMJD6 JRKL JUN JUP KANSL1L KAZN KBTBD12 KBTBD4 KCNC4 KCND2 KCNH8 KCNJ10 KCNJ16 KCNJ2 KCNJ3 KCNQ3 KCNQ5 KCNT2 KCTD13 KCTD2 KCTD9 KHDRBS1 KIAA1217 KIAA1549 KIAA1614 KIF1C KIF5C KIT KITLG KLF12 KLHL13 KLHL21 KLHL25 KLHL26 KLHL27 KLHL29 KLK14 KLRG1 KTN1 L3MBTL4 LAMA1 LAMA2 LAMA4 LAMC1 LAMTOR4 LARP4 LCA5L LCN12 LDLR LDLRAP1 LEKR1 LFNG LGR6 LHFPL2 LIMK1 LIN52 LIN54 LITAF LMLN LMO2 LONP1 LONP2 LPAR3 LPL LRCH2 LRIG1 LRIG3 LRP1B LRP4 LRR1 LRRC28 LRRC37A3 LRRC4C LRRC8A LRRC8B LRRFIP2 LRRIQ1 LRRTM3 LSAMP LSM14A LSMEM1 LTAP1 LYN LYRM2 LYST MACROD2 MACROH2A1 MADCAM1 MAGEF1 MAGI3 MAIP1 MAN1A1 MAN1C1 MANSC1 MAP10 MAP1B MAP2 MAP2K4 MAP3K20 MAP4K3 MAPKAPK3 MAPRE2 MAPT MARCHF1 MARCHF2 MARCHF3 MAST4 MATN2 MATR3 MBOAT7 MBP MCF2L MCL1 MCM6 MCU MDC1 MEAK7 MECOM MED12L MERTK MFGE8 MFSD2A MGLL MIB1 MIER3 MIF4GD MIPOL1 MKNK2 MKRN1 MKX MLKL MLYCD MMAB MMP16 MOB1B MOB4 MOGAT1 MORC4 MORF4L2 MR1 MRAS MRC2 MRPL18 MRPS5 MT-ATP6 MT-ATP8 MT-CO1 MT-CO2 MT-CO3 MT-CYB MT-ND1 MT-ND2 MT-ND3 MT-ND4 MT-ND4L MT-ND5 MT-ND6 MT1H MT3 MTARC1 MTARC2 MTCH1 MTFMT MTFR1 MTHFD2 MTHFD2L MTIF3 MTM1 MTMR8 MUL1 MXD1 MYO5C MYO7A MYOF MYORG MYRIP N4BP2L2 NAA16 NAA50 NAGLU NAIP NALCN NALF1 NAMPT NANOG NAPEPLD NAT14 NAV2 NCAN NCOA2 NCOA3 NCOA7 NDUFB4 NDUFB7 NEBL NEDD4 NEK11 NEMP2 NEO1 NES NFASC NFATC3 NFIA NFKBIZ NHSL1 NIBAN1 NKRF NLGN1 NLGN3 NLRC5 NLRX1 NMB NOL4 NOP10 NOP58 NOS1AP NOVA2 NPAS3 NPC1L1 NPEPL1 NPFFR1 NPHP4 NR3C2 NRP1 NRSN2 NRXN1 NT5DC3 NTM NTNG1 NTRK2 NTRK3 NUAK1 NUDC NUDT9 NUP43 NUPR1 NUTF2 ODAD3 ODF2 OFD1 OGFRL1 OLFM2 ONECUT1 OPA1 OPLAH OS9 OSBPL1A OSBPL3 OSGEPL1 OTUD7A P2RX7 P3H1 P3H2 P4HA1 P4HA2 PALLD PALM2AKAP2 PAM PANK1 PAPOLA PAQR7 PARP11 PARP2 PARP8 PARPBP PAWR PBX2 PCCB PCDH7 PCDH9 PCED1B PCK2 PCMTD2 PCOLCE PCSK6 PDE3B PDE4D PDE7B PDGFC PDGFRB PDGFRL PDLIM3 PDS5A PDS5B PDZD4 PEX11G PFKFB2 PGAM2 PGCKA1 PGK1 PGM2L1 PHACTR2 PHACTR3 PHF14 PHF2 PHF7 PHGDH PHLDB1 PID1 PIERCE1 PIGO PIGP PIGQ PIH1D2 PIP4K2C PITPNB PITPNC1 PKD1 PKP4 PLA2G15 PLAAT3 PLCB1 PLCB4 PLCD1 PLCD3 PLCE1 PLCG2 PLCXD3 PLD1 PLEKHA5 PLEKHF2 PLEKHG2 PLEKHG4B PLEKHG5 PLOD1 PLOD2 PLP1 PLPP3 PLPP4 PLPP5 PLPP6 PLPPR1 PLXDC2 PMFBP1 PNMA8C PNPLA2 PNPLA3 PNRC1 POC1B POLD4 POLR3H POU2F1 PPDPF PPID PPIL4 PPIL6 PPP1R12B PPP1R15A PPP1R1B PPP1R1C PPP2CB PPP6R2 PPP6R3 PRAG1 PRDM10 PRDM16 PRDX1 PRDX5 PRICKLE2 PRIMA1 PRKCQ PRKD1 PRKD2 PRLR PRODH PROX1 PRPSAP2 PRR16 PRR22 PRRT1 PRRX1 PRXL2A PRXL2C PSAT1 PSD2 PSD3 PSD4 PSMA1 PSMD10 PSPN PTCH1 PTGES2 PTGES3 PTN PTOV1 PTPN1 PTPRG PUM2 PWWP2B PXDN PXK PYCR3 QDPR QKI RAB11B RAB23 RAB26 RAB37 RAB39A RAB3GAP1 RAB6B RAB7A RABEP1 RADX RALY RAMP3 RANBP2 RANBP3 RANBP3L RAP1GDS1 RAPGEF1 RARB RASL12 RASSF4 RASSF9 RBFOX2 RBM4 RBM43 RBMS2 RBPMS REDIC1 RELA REN RETREG1 RETSAT RFFL RFPL2 RFTN1 RGMA RGMB RGS2 RGS20 RGS3 RGS9 RHBDD3 RHOBTB1 RHOJ RHOU RILP RIMS1 RIN2 RIPK2 RMND5A RNASE10 RNF170 RNF175 RNF187 RNF216 RNF34 RNF43 ROBO2 ROCK2 RORA RPGR RPL11 RPL18A RPL19 RPL32 RPL36 RPL41 RPL8 RPLP1 RPLP2 RPRD2 RPS11 RPS13 RPS14 RPS15 RPS20 RPS23 RPS25 RRAGD RSL24D1 RSPO2 RSRP1 RTN1 RUVBL2 RXRB RYBP RYR3 S100A10 S100A6 S100B SAMD12 SAMTOR SAP30L SASH1 SCARF1 SCG2 SDAD1 SDC4 SDHAF4 SEC11C SEC14L4 SEC22C SELENOW SEM1 SEMA3A SEMA4A SEMA5A SEMA6A SEPTIN9 SERF2 SERGEF SERHL2 SERPINH1 SERPINI2 SESN2 SETBP1 SETD5 SEZ6L SFMBT2 SFXN1 SFXN5 SGCD SGCZ SGK1 SH2B1 SH3BGR SH3BGRL3 SH3GL3 SH3KBP1 SH3PXD2A SH3RF2 SH3YL1 SHE SHKBP1 SHMT1 SHOC1 SHTN1 SIAH1 SIN3A SIPA1L1 SIX4 SKAP2 SLBP SLC12A6 SLC12A7 SLC13A5 SLC15A4 SLC16A9 SLC18B1 SLC1A2 SLC1A3 SLC1A5 SLC22A23 SLC25A35 SLC25A41 SLC26A8 SLC27A3 SLC2A12 SLC2A6 SLC2A9 SLC35A1 SLC35B2 SLC37A4 SLC38A1 SLC39A11 SLC39A12 SLC44A1 SLC47A2 SLC4A1AP SLC4A4 SLC66A2 SLC6A1 SLC6A11 SLC7A1 SLC7A11 SLC7A5 SLC8A3 SLC9A6 SLCO3A1 SLITRK5 SLMAP SMAD1 SMAD9 SMARCA2 SMARCD2 SMC5 SMIM10L2B SMOC1 SMOX SMTN SMURF2 SNAP23 SNAP25 SNCA SND1 SNED1 SNTA1 SNTB1 SNX13 SNX3 SOD1 SORBS1 SORBS2 SORCS1 SORCS3 SOS1 SOX13 SOX5 SP100 SPARC SPART SPAST SPATA21 SPATA6L SPDYA SPINDOC SPOCK3 SPPL2B SPR SQOR SQSTM1 SRGAP3 SRP54 SRPX ST13 ST3GAL6 ST6GAL1 ST8SIA1 STAMBPL1 STARD4 STIL STIP1 STK32A STK40 STS STT3A STXBP5 STXBP5L SUGT1 SUMF2 SUPT20H SUPT6H SWAP70 SYNDIG1 SYNE1 SYNE2 SYNPO2 SYT11 SYTL4 TACC2 TAFA1 TANC1 TAOK3 TAP1 TASOR2 TBC1D10A TBC1D32 TBCK TCEA3 TCEAL7 TCP1 TECPR1 TEKT3 TENM2 TENM4 TENT4B TENT5C TERB1 TEX14 TFE3 TFIP11 TFRC THBS3 THSD4 TICAM1 TIMM44 TIMP2 TIMP3 TINCR TIRAP TLCD1 TLCD4-RWDD3 TLE3 TLE4 TLN2 TM7SF3 TMCC3 TMEM108 TMEM123 TMEM132E TMEM150A TMEM163 TMEM17 TMEM184B TMEM231 TMEM243 TMEM259 TMEM41A TMEM44 TMEM53 TMEM54 TMEM74 TMEM79 TMEM9 TMIE TMTC1 TNC TNFRSF1A TNK2 TNPO3 TNRC18 TNRC6B TOB2 TOP6BL TOX TPCN1 TPM1 TPMT TPPP TPPP3 TPST1 TPT1 TPTE2 TPTEP2-CSNK1E TRA2B TRAF2 TRAF3IP2 TRAF4 TRAFD1 TRAK1 TRERF1 TRIM26 TRIM28 TRIM3 TRIO TRMT13 TRMT2B TRPC5 TRPM3 TSEN15 TSHZ1 TSHZ2 TSHZ3 TSPYL4 TSSK3 TTYH1 TUBA1A TXNDC15 TXNRD1 UBB UBC UBE2B UBE2D1 UBE2D3 UBE2Z UBIAD1 UBQLN1 UBR2 UBTD2 UFC1 UGT8 UNC5C UNC93B1 UNK UPF3B UPK2 URB1 USF1 USH1C USP21 USP6NL USPL1 VAT1 VAV3 VCAN VCF1 VGLL4 VIM VPS50 VRK2 VWA3B VWCE WAC WARS1 WASHC1 WDFY2 WDHD1 WDR49 WDR64 WDR70 WFIKKN1 WFS1 WHRN WIF1 WTAP XG XPOT XPR1 YAE1 YARS1 YJEFN3 YOD1 YWHAG ZC3HAV1 ZCCHC2 ZDHHC14 ZFAND2A ZFP37 ZFTA ZGLP1 ZIC1 ZIC2 ZNF106 ZNF136 ZNF157 ZNF2 ZNF214 ZNF26 ZNF273 ZNF318 ZNF473 ZNF491 ZNF492 ZNF497 ZNF516 ZNF586 ZNF619 ZNF641 ZNF658 ZNF66 ZNF675 ZNF676 ZNF678 ZNF704 ZNF706 ZNF738 ZNF77 ZNF784 ZNF804B ZNF83 ZNF837 ZNF85 ZNF883 ZNF98 ZNHIT6 ZNRF1 ZNRF3 ZSWIM6 ZXDC
